Paper: PMC13695235
Source: Rummagene, which extracts columns of genes from supplementary tables. Genes are given as human symbols even where the study used another organism, and not in the table's order.

Column: v1.xml-Table_2-Gene
Genes (21): APC ARID1A ATM BRCA1 BRCA2 CDH1 CDK12 CDK4 CDKN2A DDR2 ERBB2 HNF1A JAK2 KIT MAPK3 MET MYC NRAS PDGFRA RB1 TP53

Column: v1.xml-Table_3-Gene
Genes (5): BRCA2 GATA3 KRAS NTRK1 RB1
